Gene lists read by software from the paper's tables and supplementary files (Rummagene). Names were converted to human gene symbols, whatever the organism studied; row order is not kept.

Genes (9): RCHY1, TRPM3, HMGB1, GAPDH, TMEM119, DRD1, CXCL14, INPP5K, IGLL1
Column: Table1.DOCX-0-Gene_name
Caption: Click here for additional data file

Genes (288): P2RX7, TIMP3, TOX2, ELAPOR2, ZNFX1, TSPAN9, CRISPLD1, DLGAP1, PGAM1, SNX11, GLRX, RFX7, ASCL4, NUF2, ECH1, TGFBR3, ZNRF1, VSNL1, GNAO1, PRKCZ, SLIT2, PTPN6, HOXB8, MARCKS, DHRS4, ANO6, OSTN, CTSS, YAE1, ST6GAL2, TENM1, SRCIN1, TAF1B, ATG4B, CDS2, GALNT7, IGLL1, LEO1, CTSA, PARVG, PLCB2, LHFPL6, FZD4, HPSE, SCARA5, SMPD1, THOC1, FDXACB1, TMEM119, TLR4, DEPDC1B, DEF6, NFX1, APCDD1, ELOVL6, ISYNA1, METRNL, WNT6, CYP26A1, RRS1, TGM4, C3, CSNK1G1, LIX1, FABP3, VAV3, DPF3, TRIM55, NAA25, N4BP2L1, PCK1, SH3BGRL, IL18R1, PPP2R2C, LDAH, SLC29A4, MEOX2, GRIN2C, PIP4K2C, FAM217B, RASL11A, ABHD13, TMEM215, SYT14, MAP3K15, RGS1, CMKLR2, GOLGB1, HOOK1, TRPM3, CHL1, CARMIL3, RFX3, GREB1L, LRRC73, AKAP6, MFAP5, AOAH, CHST11, CCKAR, MSMB, TIGD3, PLCL1, CCL4, GPR162, TNIK, NSDHL, F13A1, RORB, ST8SIA4, KCNE4, GLO1, NOX4, JMJD6, UTP20, KCNK5, NDUFA12, MDK, ATP6V1C2, ZC3H12D, DMRT1, CNNM2, TNFRSF11B, SLCO2B1, ACER3, CCNA1, MAPK12, ZMYND10, ADGRD1, STC2, NEGR1, ZP3, MSMO1, HOXB5, EDN1, RAPGEF5, MC5R, PGF, STC1, GATA5, CYP27A1, AGGF1, NPY2R, ACAT2, ADAM12, RHOBTB3, HPX, SLITRK6, SLC2A12, PSIP1, PXDNL, SUSD1, SDCCAG8, ARHGAP15, OASL, PTBP3, FILIP1, PIGS, FBXO32, THBS4, CAVIN1, BLVRA, DHTKD1, HSPB8, PHGDH, CSPG5, LRRC8C, ALPK3, LGMN, OPRM1, DNAJA3, GJB3, COL6A2, LAMA1, DECR1, SCNN1B, HCLS1, CTHRC1, INPP5K, PPEF1, KCNA1, IGF2BP2, RPP30, PIGK, CIMIP1, NAV3, MGAT5B, KCNT1, BRK1, TRIM2, CERCAM, TGFA, BMAL2, CDH23, GGT5, COL6A3, DIPK2A, TRIB1, DLEC1, PIP5K1B, MXRA5, CADM2, SEMA3C, HSPBP1, CRYL1, CLEC3B, HMGB1, CSF1R, SLC6A14, PDGFC, INPP5D, LPGAT1, ADAMTS19, SLC38A4, SLIT1, ERMARD, SYT10, CDCP2, RNMT, ARNT2, CLU, RHPN2, CAPN2, P3H2, POFUT3, MFAP2, RALY, BLK, DRD1, WNT16, RUNX2, LEPR, MYB, EGF, MARCO, CLEC18A, OBSCN, HHATL, ATP1B1, GPR137B, NADK, HECW1, STAB1, LAMA2, CAPSL, F10, KRR1, PNPLA4, RAMP2, FSTL1, HOXC4, MASP1, BCO1, DMD, AGO4, LHX9, PLA2G4A, GALNT10, ST6GAL1, JCHAIN, PIEZO1, THNSL2, CCDC102B, MAN2A2, ORC5, GCNT2, RNF38, MFAP3L, MYO7B, SNN, DACT1, PPEF2, CXCL14, SLC35B1, KAZALD1, SYCP1, KCNG4, RFX2, OLFM4, SLC7A5, DNAJC13, DLK1, TRIL, SVEP1, TSPOAP1, ATXN1, CDH1, NME6
Column: Table4.XLSX-Sheet1-Unnamed_13
Caption: Click here for additional data file

Paper: PMC9006144
